Paper: PMC10965970
Gene lists read by software from the paper's tables and supplementary files (Rummagene). Names were converted to human gene symbols, whatever the organism studied; row order is not kept.

Column: 41598_2024_57667_MOESM1_ESM.pdf-0-Gene
Genes (12): MT-ND4L MT-ND2 MT-CO2 TWF1 MT-ND6 MT-CO3 SEMA4D MT-ND4 MT-CO1 MT-ND3 MT-ND5 MT-ND1
